Paper: PMC10352557
Source: Rummagene, which extracts columns of genes from supplementary tables. Genes are given as human symbols even where the study used another organism, and not in the table's order.

Column: ACEL-22-e13808-s008.xlsx-TableSA_1-Unnamed_3
Caption: GWAS (Codd et al., 2021) were selected as genetic instruments (n = 130) (Table **S1**)  TableS1  Click here for additional data file
Genes (97): ADAP2, ASB13, ATIC, ATP8B4, BANP, BEST4, CDA, CEBPA, CFAP184, CHD1L, CIMAP1A, CTC1, DCAF4, DIS3, DMRT1, EIF3CL, EXOSC10, EXOSC6, EXOSC9, FLI1, GAB4, GATA2, IKZF1, KBTBD6, KITLG, LONP2, MAGI3, MAP2K2, MAX, MCM4, MGA, MPHOSPH6, MUC8, NAF1, NFYC, NKX2-3, NOC3L, NOL11, PARD6G, PARN, PARP1, PEG3, PIK3CB, POLI, POLN, POT1, PPP1R36, PPP4R3A, PPRC1, PRDM14, PRDM7, PSMB4, RAB2B, RPA1, RPA2, RPAP2, RTEL1, SAMHD1, SHQ1, SLC16A4, SLC2A9, SLX4, SMARCC1, SMC1B, SMC6, SMUG1, SPOCD1, SRSF6, SRSF9, STAG3, STK31, TCL1A, TEN1, TENT4B, TEP1, TERF1, TERF2, TEX9, TGS1, THRB, TNPO3, TRMT1, TRMT61B, TYMP, UBE2D2, UNC80, UPK3B, USP7, VIRMA, WEE1, XPO7, ZCCHC8, ZFHX3, ZNF208, ZNF236, ZNF462, ZSCAN5B
